Paper: PMC11341487
Gene lists read by software from the paper's tables and supplementary files (Rummagene). Names were converted to human gene symbols, whatever the organism studied; row order is not kept.

Column: fphar-15-1448381.nxml-TABLE_1-Gene
Genes (15): CASP3, CASP8, EP300, GSK3B, KDR, MAPK1, MAPK14, MDM2, MMP2, MMP9, PARP1, PDGFRB, PIK3CA, PPARG, SRC
